Paper: PMC9951459 (part 3 of 3)
Gene lists read by software from the paper's tables and supplementary files (Rummagene). Names were converted to human gene symbols, whatever the organism studied; row order is not kept.

Column: 40104_2022_813_MOESM9_ESM.xlsx-Selective_sweeps_genes-Unnamed_20
Genes (2266): RSRC1 TMEM131L KCTD14 FZD4 SMC4 TEAD4 MPV17 FKBP8 INSR RAG2 EGLN1 CAPRIN1 WDR81 PTPRQ FTSJ3 MYO3B PDE12 GCGR CD163L1 VPS4A RPS7 KCNK1 P4HTM HMGB2 VPS35 MAP3K9 PPP1R1C TRNT1 BTBD7 MIB1 EED PRPF39 ADAMTS9 ATP2A3 MSTN CNGB3 CHRNB4 TSPAN7 CENPVL3 CNIH1 VHL ZNF469 FOXN2 AFF2 TDRD6 ITGB2 HIKESHI ARHGAP11B SLC1A2 IL17RD MCEE HELT ST18 MUC13 YJU2 TCEA1 NECAB1 CTAGE9 STT3B ITGB5 ZNRF3 ZNF644 GALNT1 SLC16A2 MYO1F THRSP AQR CNOT11 RRH TTC8 C2orf76 WASHC3 C7orf57 KIF18B DGCR2 BBS5 EXD2 CYP2U1 SLC2A11 FLVCR2 PCARE PGPEP1 P2RY14 CAPZA3 TRIM9 CHRNA5 RNASEH1 GRXCR2 IFT22 PHOX2B MGAT2 NEXMIF FAM3D HECW2 BANP UBE2Q2 SERPINB5 VHLL P2RY13 GSTA2 KIF6 PSMA4 CASP6 DNAJC6 MYF6 CSH2 ATIC GOSR2 GK HDAC4 CACYBP CPNE7 QARS1 IFI30 NCOR1 ENPP4 NCKIPSD UQCC6 ZNF326 TK1 EFCAB11 HGH1 PYGM MYOCD GDAP1L1 SCAPER THBS4 GSC2 SCIN CHORDC1 ZNF410 GCFC2 DBI SKIC8 RETREG1 MN1 DUSP6 FCF1 RPS29 RLF CBLB TSPAN5 WNT9B SYCP3 FMR1NB RHOU STAM MYH7B AKAP6 LGALS3BP RDM1 AICDA COA6 CCDC25 CNMD OXR1 PEX13 TRAPPC12 SLC12A8 ERH TXNRD1 TRNP1 PRKAR2A TENM3 CHST10 CD79B RPAP2 RUNX1T1 FASTKD2 LTO1 FAN1 PACRGL RABIF LANCL1 ARHGEF9 ADAT1 BCL2 SPECC1 BRDT BDH2 ALDH1L2 UBR3 ZNF148 GLS DCTD GGPS1 RBPJ SERPINF2 AMY2B ALG8 TAOK1 OSGEPL1 SULT1A1 ACADS ITFG2 APPL2 RPA1 PITPNB PHLPP1 SP3 RPS27L SPNS3 MRPS9 RASGEF1B POLR3B AFMID MARCHF6 ZNF423 KCNK13 MITF APRT CPD CSMD3 ZC3H15 STAT4 EYA3 LSAMP PAPSS1 CXCR4 LSS STK32A MTMR10 ABCD4 RAP1GDS1 GPATCH3 SLC25A4 WNT3A ANAPC15 TMEM266 CDK10 CD47 TSPAN3 RAB10 C19orf44 RNPC3 CBLN1 FAM187A TTLL1 AHNAK2 RBM27 RBBP8 SOD3 NXPH1 ATCAY SLC25A12 SFI1 NCK2 ZNF276 USP7 SLC2A10 GATA6 RAB28 MLEC QRICH1 HEXIM1 IDH3A UBA3 NCOA3 SLC6A4 PPP1R21 MAPK10 PDK3 MROH8 TMED10 UFSP2 IFNG PHF12 DPH6 CDH6 PGF CITED4 ENPP6 POC1B KCNK3 HHLA2 STX12 CCNL1 ATP8A2 RSU1 CENPVL2 KCTD21 CTAGE4 MAP1LC3B2 LRR1 PPP4R2 DAAM2 EPS8 DYNLT3 SAYSD1 NPNT MIF4GD VWC2L MBNL1 BARHL2 FBXL5 IGSF10 METTL21A ZC3H11A WWP1 NMS TM4SF4 FGF23 SRD5A1 SAMM50 NKD1 AEBP2 FRMD6 HJURP SPATA16 SLC39A12 CDH18 DSC1 SLC7A13 COP1 CYB5D2 SORBS2 LRRC8C ARF6 VPREB3 PKP1 TMEM263 COQ10B UNC119 GPR27 IRAK2 UBE2V2 NFYB H1-8 CABLES1 TAB3 FAM237A EGFR RLIG1 LAP3 LYPLA1 TAFA4 RBM34 THUMPD3 PEX26 CROT FHL2 KCNK17 RUNDC3B TSPO DROSHA SLCO1B1 ALS2CL TSPAN19 CEP290 GBA3 PRR5L ADGRF5 ACSM6 RIMS2 SERPINB11 KLHL41 ZMPSTE24 CDH15 KCNK16 PARD3B GIMD1 POLA1 ARFGAP3 NMT2 DSG2 TMEM38A NUFIP2 ABCA12 WNT9A GALNT16 KCTD6 PTGER2 TOMT ASIC2 SANBR HADHA BEND4 MYO1B FLOT2 CAMKK1 PHLPP2 CCDC93 PTGDR GPATCH2L FADS6 ARF4 APOO SMPD4 KPNA4 MEPE TGFBR3 ELOVL6 TPO SAV1 IL18RAP CD2AP CCDC90B KCNK15 EN1 ALKAL2 TTC28 SLCO1C1 EOLA1 FSIP1 DISC1 GSTA3 SNAI1 SLCO2B1 RSF1 PARVG SLC8A3 OTUD6B DRC4 ELL HCFC2 DDX51 CNTN6 FAM107A GTF2A2 TMEM231 NECTIN3 CC2D2A CAVIN2 KALRN FOXJ2 MOG PTPRO DYNC1LI1 KLHL42 MCAT NAALAD2 CACNA2D1 ZCCHC14 ADCY7 FAM184B SEC23A MYO1C CABIN1 FOXP1 ZC3H11B MYLK GALNS DARS1 MAPK13 LONP2 GPR37L1 CLCNKA PRSS23 SLC9B2 NRG4 TM4SF18 EFCAB5 DDHD1 BTBD9 SULF2 LIN7A CRK MRPS14 TTC9 NEMP2 KANSL1L MICOS13 TM4SF1 ESCO1 DRAM1 NTF3 TBC1D8 PCDH7 CDX4 PROM1 EPHX4 WDR17 IFT43 SMG6 TNFRSF14 DRG1 CPS1 USP34 TMEM186 PRKG2 FZD7 SLC25A20 FBXO11 CSRP1 ZC3H14 RB1CC1 UNC5C TMEM183A PIP4P2 RMDN1 IKZF2 NLGN1 DNASE1L3 DHRS9 CHMP1A FASTKD1 RNF138 PHKB LRP2BP HSPE1-MOB4 GTF3C3 STK17B ASNSD1 SCARA5 RPS6KL1 DENND6A STEAP3 FAR2 LYG2 KLHL8 NAA16 GOSR1 FEZF2 SERPINB4 ATXN1L SELENOK MYL1 SBK2 TOPAZ1 SULT1A3 ARHGAP11A-SCG5 C1QTNF7 EPPK1 BRD7 ZFPM1 GRB10 SPIDR MYLK4 SEC13 ALX1 MREG LMO2 FRMD4B ITGA2B MUC16 PREX1 OSCAR PRICKLE2 SHARPIN MAP4K4 KITLG SPATA4 GLO1 LOC127814297 GIT1 WWTR1 UTP4 SERPINB1 METTL5 ANXA4 GPATCH8 TMIGD1 PLCD3 COMMD1 ARAP2 LRRC37B LTBR CXXC4 PAMR1 METAP1D ZFX PLEKHM1 TMEM220 THOC1 MYBPC2 RCAN2 CORO6 DEPDC5 LIMK2 DTX3L CRKL MED15 CENPV CDT1 HTD2 SPTSSB CRABP1 GSTT2 KARS1 SERPINB10 KMO GLT8D2 GGT1 CCDC91 OXTR GJD2 TRAF4 TULP1 KIF21B DPP10 MYLK3 CDCA4 SAMTOR IPO9 TRAPPC2L CACNA1S TCP11L2 ZNF536 CHCHD10 SLC5A1 SCN4A MICAL3 MED26 ARHGEF26 MAP10 BNIP2 PSMD11 MLLT1 SRGAP3 SNTN TAPT1 STIM2 ABCA13 MIF GAD1 CDKN3 GREB1L RPP14 CIB2 GGT5 MYO1D KLF7 CHGA SH3YL1 SNX25 ADCY5 FOXN3 GSE1 TJP1 HPS3 ACSM2B PPM1L CFAP221 TBL1XR1 FKBP5 DNAJB14 CHERP LACTB PDHX RFX4 LRRC4C SMOC1 SOX17 AHSG CMTM7 TNNI1 EIF3E WDTC1 CHPT1 CLIP4 CSHL1 LDLRAD3 SRPK1 CD300C GAB2 TGFB3 HTR5A SAMD4A TGFBRAP1 SHCBP1 CRY1 ACSL1 RARRES1 CCDC117 IDS GYG1 KCNAB1 PI4K2B ASXL2 UQCRC1 THSD4 CYB5B TRAPPC11 PLXND1 FGD5 NTNG1 PBK TTC19 SPARCL1 VPS13C FANCM NSF OTC TNFRSF10C PIGS CPO ZC3H18 JAG1 ATP6V1H SHANK2 ERV3-1 TDG DHX15 TTC17 ECRG4 BBX TDRP NPC2 ZNF804A RIPK2 CEP170B ISYNA1 SRPRB MINDY3 SUCNR1 UNC79 ORC6 TTLL12 ELF1 CNTN4 UQCRFS1 NAB1 SLC39A9 TMEM163 RNPEP NOBOX PRIMPOL PIK3IP1 NDUFS1 EYA2 DHX38 GSTM2 CALR3 CSH1 MAF1 PCDH17 ZBTB7A NCOA1 APBA2 KDF1 ADH5 A1BG SHANK1 ALK EIF2S3B SH3RF2 LIN52 CCKAR CARF FMR1 OTOL1 RELL1 SLC4A7 NAALADL2 ZFY ENPEP SPAG9 SSH2 CACNA1G SPAG16 NIP7 MLH3 L2HGDH SOX5 SPIRE2 NELFE SPDYA NOX4 HS2ST1 ANKRD42 TUBA8 FGF4 PDE3A CTAGE15 AZI2 ADAM23 INPP5K METTL8 CPEB2 PARP14 SHISA3 NEK10 SLCO1B3 HSPH1 STAB2 WDR19 GPR68 SLCO1A2 SHISAL1 LIPT1 MIA2 IL27RA JAKMIP2 CLIC5 IRF2BP2 SULT4A1 CENPO TF MANBA DUSP19 LZTR1 GTF3C2 SPG7 UBE2F NLRC4 MC4R AKR1C8 CLPS BLTP2 ACSS3 OSBPL10 GGTLC3 ATXN7 BARD1 SLC40A1 TRIM35 RABEP1 AKR1C3 TTPAL SYNJ2BP-COX16 FERMT2 CTU2 AFF3 TOGARAM2 SARM1 NSUN2 TERF2IP KREMEN1 RNF149 TGFBR2 CCDC88C UBA52 TRIM54 TSLIG2 CCDC14 TANGO6 SDF2 SLC2A3 PPARGC1A MTTP FGF19 VDAC3 DCSTAMP RAD51B MSH2 GSTCD RIMKLB CP B3GALNT2 GLRA3 TRMT61B CYP39A1 IL3RA PSMC6 CALM1 PPP3CA MBD4 SUSD6 OTUD7A ADSS1 NEMF EPGN FITM2 PYROXD1 FRZB NMT1 ACTR8 SHOX2 C12orf43 R3HDM1 CDIN1 HFM1 PLEKHD1 TMEM185A TENM4 YWHAH TACR3 NRXN2 SSB WWP2 ANAPC4 ETNPPL LYG1 SPOCK3 COL5A2 ICA1 GPR171 UVRAG FAM9B SLC13A2 AREG OPRK1 SLC39A8 TNFRSF21 PLCH1 PKN2 SUGP2 ABHD3 LRRC37A ARL6IP5 PARP9 BORCS8 COMMD9 C1QL1 PODXL2 AIMP1 DLST FBXO22 ZNF770 SYT2 CACNA2D3 MYH2 ADORA2B SIAH1 HSP90B1 IGFN1 ZAP70 GPM6A EXOC2 IRF2 SH3GLB1 TBC1D1 RAB34 CALD1 ADARB1 TMEM37 NRBP1 FZD2 IFNL1 HNF1A TLR6 VIM SKIC2 PFN2 TNFRSF11A DDT SPTBN1 HADH ESS2 AKR1B15 LANCL3 SRP14 RILP ABTB2 TMEM9 ADGRB3 IREB2 GFAP MRPS25 TMTC3 WFIKKN2 UBE2QL1 ANKH CLCA1 ALCAM TMEM182 NUDC ACTC1 RECQL LARS1 NOL4 ADCY2 SPATA7 SLC6A15 EIF5B DECR1 PPIG NUDCD1 BBOF1 GPALPP1 ITGAV TSLIG3B PXK FAM222B HSF1 PPA2 PDCL3 AVEN FBXL22 EMCN PRPF8 ISL2 SCX PSTPIP1 NANOG BMP3 IMPDH2 PPP1R12B ESYT3 KLF13 TMEM168 MYT1L NFKB1 CMTM8 GTSF1 PSMD6 GAREM1 CDH9 ZNF821 FJX1 FGF3 ZC3H11D ARX NBEAL1 CTSC ANKRD44 COPB2 IGLL1 ATXN3 SELENOI SLX4IP RIMS4 ALDH6A1 ATP8A1 SNTG2 GOLT1B TLCD2 PHLDA3 SPPL3 SSTR1 CIB3 DNMT3A SYTL2 DCAF5 VPS9D1 FERRY3 NUFIP1 CCDC149 JPH2 TMEM47 VMA12 HAT1 ARL4A ZNF414 NTPCR PDZRN3 SCUBE1 UXS1 BCL11A SLITRK2 TPM1 EMC8 GNG2 FKBP3 OLAH SYNDIG1L CCND2 SEZ6 NID2 PTH1R TRAT1 ADORA2A RYR3 IL12RB1 VTN FOS KIF1B AKR1C4 ANK3 RNF166 PPFIA1 ZMYND8 FBXO31 UPF1 CD27 ESCO2 LSMEM1 MDFIC2 VWF LRFN5 EIF2AK4 NARS2 COQ6 IMP3 MEIS2 ASXL3 OLFM4 PCNX2 DNAAF2 GLMN DNAJA2 LHFPL5 CFI SLC13A3 ZNF622 APIP KIF12 SAP30 FOXF2 KCTD2 PROK2 LMOD3 TRPM1 PABPN1L SLMAP AGPAT1 LRRC8D GMFB ADAM11 ARHGEF3 VCPKMT SRPX NCAPG AMY1B TRIM71 RPA2 LEPR LMCD1 GUCA1C COL6A1 MVD MAP2K4 SIRT7 ARMC6 CHTF8 MTHFD2L SNAP47 LXN ING2 THOC7 QDPR PGM2 RHNO1 HDIP1 AP1G1 GSTM5 TMTC2 CD59 ITGA8 CD44 EIF2B2 POFUT2 MAPRE2 ANTXR2 PIGN MAP1LC3B TP53RK DEF8 MOB4 FASTKD3 EFCAB6 CHST11 TFPI VEGFC TMEM106B TAS2R4 SCG5 SPCS3 USP18 C1QL2 CREB1 CCDC59 PSMC1 CYLD MARCO KDSR CENPVL1 BMP2K KIF9 CD9 APPL1 FHIT ZZEF1 TRIM2 TOMM20 CGRRF1 PIM1 PMCH MLPH NBN RPL31 MGST1 GADL1 CDH20 SLC39A10 GSTA4 TTR ICE2 HNF4A LTBP2 POU3F3 GREM1 PAH NMNAT3 ABR UPK1B CDH1 ARL8A RNF13 PPDPFL TBCK TUBA3D SEL1L3 PSMC5 PRMT8 CTAGE8 SLC67A2 RSPH6A COL6A2 HYKK IBSP ART1 CLCNKB ANXA2 INO80D HEG1 CARHSP1 ANKRD33B NSRP1 XKR4 SLC9A1 IFT57 IL1RAPL1 POLDIP2 DSC2 DSC3 TMCC1 OST4 DLX2 ACTB SGMS2 SLC46A1 SMARCD2 FANCA SMPDL3B SUSD2 LRRC8B ZDHHC18 CTTN MPV17L2 CTAGE6 PATZ1 C18orf21 BRPF3 KATNBL1 HSD11B1L GDPD4 DOCK4 WDR12 BMPR1B SOS2 CHRNA2 LRRC51 CDKL1 CLRN1 CTAGE1 RELCH DIAPH3 CHRNA3 SLC9A2 RFC1 FBXO8 VRK1 PARPBP ACBD7 ROPN1L MAP3K14 MED6 MPND SNTG1 IRF8 PLA2G7 DAD1 LIMCH1 SOCS4 SCRG1 SMARCB1 BMPR2 TM2D3 ACSM1 SRR LRRC49 GALNT7 SPTLC3 PTPN21 ACADL TRARG1 IFNL2 LMO3 KLF17 HIC1 FLNB ADPRM IL33R AQP11 TSGA10 RPS6KA5 DNAH5 CISD2 ANKRD13B INTS4 GDF15 VPS29 PRDX4 RGS20 NEK8 ATL1 TRH OPN5 CASP3 NUP88 ADCY3 TMC6 EIF2B4 PRKDC SEMA5A MTRF1 BMP4 GEMIN2 MRPS35 WDR75 IL36R MID1IP1 TCAIM PKD2 FAM9C CLNS1A MARCHF11 CERS6 TSPAN9 SSBP4 RAP2B PCDH9 HSD17B11 GSG1L2 MAPRE3 SLC26A8 GH2 TMEM126B TCF25 SETD2 PPFIBP1 PPP2R2B SRSF5 SNX17 INO80C MED28 TOGARAM1 TNFRSF10B FAM117B ANO2 KCNV1 IST1 MCM3AP UMPS RNF121 ZNF277 FGF6 CYBRD1 DMP1 SERINC3 TARS3 NTS DHRS13 COX16 PARVB CPSF2 KLHL14 HIBCH SPECC1L BASP1 ACSBG1 ADGRA3 FBXL7 C5orf22 RERGL PLA2G12A ST8SIA6 DIP2A SIAH2 TMEM17 ZNF513 SPRED1 MTRR EIF4E3 WNT3 CREG2 ACER1 LRIT3 VSTM2B PACSIN2 CDKN2AIP PIK3C2G PIPOX KLHL5 NUP35 COX4I1 RAB38 GINS2 RAB3A ATXN3L GGTLC1 FOXN1 COXFA4 ELF5 VEPH1 HSPD1 P2RY1 ISCA2 SERPINB8 YLPM1 KIF3C LRTM1 TMEM33 TMEM135 RECQL4 LAMTOR1 NIN FMN1 HPGDS IL12A IAPP OSBPL11 SERP1 ABCB4 C19orf12 ORMDL1 TIPARP NDUFC2-KCTD14 SLCO1B3-SLCO1B7 FKBP4 SNX4 FOXL2 MMP11 COG3 ANGPT1 KCTD16 AGBL5 ANKRD66 PIAS4 PAQR3 CRYBB1 GPR137C HGF RYBP PDK1 SSR3 ARG2 HAS3 PTPN7 KYAT3 GRM5 CABP1 PZP MFAP5 C1QBP ITPK1 SFN CA5B DERL3 FAM110C PMM2 RFX8 TRPV2 EIF2S3 GTF2B EOLA2 FGFBP2 IDH1 SYNJ2BP PRCP CDCA7 MAST3 SLIT2 LRRC37A2 KLHL26 PTPN13 PTPRS LGI2 BOD1L1 RERG CDK5R1 RFX2 GCNT3 NFAT5 ACOT9 ARHGEF38 SPC25 TSNAX CHL1 JDP2 CEP44 ENY2 MRC1 KDM1A WASHC4 IGSF11 UPB1 TRIM59 FAM32A HACD1 GAREM2 C1orf146 SLC30A3 NABP1 CIDEC KLHL28 MME IL5RA PLEKHF1 TBC1D2B HAUS8 NUAK1 OTULINL ACYP2 A4GALT TRMT10A CRLF1 TBCE CCNT2 WWC2 DDX60 RNASEH2B SELENOF GPR176 TRIO PTK2B ATP2B1 FHOD3 METAP1 PMS1 UNC119B GFM1 GUCD1 VSTM2A HSPE1 TNFRSF10D GGTLC2 NDUFA10 DNAJC27 AFF1 TLN2 PSMD7 CLBA1 METTL25 ENTPD5 GLP1R GNPTAB LYSET YBEY NR0B1 EPS15L1 ANKEF1 DDTL C21orf58 VSX2 CYBB PTCHD4 CFAP90 URI1 PNN CYB5R3 SPAG5 FBLN5 PRR14L MCM4 SOCS3 IQCJ-SCHIP1 TMEM214 RSPH14 SULT1A4 SULT1A2 SLC24A4 HPGD TAT FOLH1 WBP4 DYTN WDR43 WDR6 S1PR1 MAN1A2 CLRN2 MANSC4 TRAPPC8 SAFB LRIG1 SMAD5 EPCAM SCMH1 CCDC89 DTNB UNC80 TBC1D22B RIC8B ARIH2 DAP IFT122 LEF1 TMF1 HSFY2 MITD1 SLC35F3 HADHB TC2N AKR1C2 EIF4E ITGA6 CDC23 MTERF2 CENPE SAT1 EIF4ENIF1 EEF1B2 RSPO2 EOMES DTNA ADCK5 ZRANB3 COPE DBF4B CFAP97 SP5 TSKU DHRS7C AMY1A FAM171A2 TARBP1 A2ML1 LGR6 JAG2 TRIP11 MAP4K5 TMEM59L LAMTOR3 RBP2 WRNIP1 HAND2 TRDMT1 BTBD8 SCO1 DAPK2 PISD RAPGEF4 ABAT FMNL1 CDH10 PPFIA2 VPS4B ARID4B NUP37 ADAMTS10 CUBN CBFA2T3 TMEM229B ACSM2A EFTUD2 LDB2 EHBP1 SLC19A1 ERBB4 UBE2G1 DCP1A SEPSECS DERA A2M M6PR TDP1 EML6 DHX33 MC1R JUND TMEFF2 TNR SLX9 SLC41A2 RPL34 PAPPA2 ABCB1 G6PC2 AAMDC ACBD4 BATF FAIM PNPLA3 HEATR3 EMC7 C1QL3 GH1 CAND2 MFSD1 SNAP25 PLD4 EPHX2 ERO1A RNF185 HNF4G MDH1B EVC2 ERC2 GPR87 ACER3 EBAG9 CCNYL1 EML5 IP6K2 KCNK12 SHQ1 PTX3 PGAP1 SIPA1L1 B3GNT2 LUZP1 NAT10 PTHLH CTNND2 UCN SLC26A6 NMD3 LRTOMT MGAT4C NEK9 RGCC OTULIN RAG1 PARP11 IGF1 JPH3 RORA CILK1 TMEM18 ACOX2 TASOR SF3B1 PCNX1 IQCJ GNAZ SLC25A26 EDAR KCNA5 CALCRL RFTN2 UPP1 TAFA1 FBXO3 DRC1 NEIL3 GAR1 XKR8 SND1 LINGO3 GFRA3 SPP1 ACP1 REV1 KLF3 GSTA5 HACD2 RASSF9 PHF14 ZSWIM7 NDUFB1 DGLUCY DERL2 MROH1 ZDHHC7 IFNL3 ME3 FBXO33 MKKS MYO18A GAS7 GSTA1 S100B NECAP1 CHIC1 SEC24B FTCD TRPC7 B4GALT6 USP3 EMILIN1 KHK UBE2D3 RAB8B CRBN NDUFA9 PROX2 RPAIN MND1 ACSF2 HOMER3 AKR1B10 TMEM126A PPP4R3A SYBU FGF5 DSG1 TUBB3 SLC26A7 ASB14 STRAP AGPAT5 PDF SIN3B DNAJC8 CRYBA1 WNT11 FBXO9 TMEM161A ZCCHC4 CFAP96 TMEM64 LRRC37A3 PAPOLG ZDBF2 TET2 DPH1 IL17C BTBD3 DNAAF19 PCNT NMRK2 TNNT2 PTAFR JMJD4 SCHIP1 ARHGAP31 TBC1D19 OSGIN2 DBNDD1 CACNA1D PRRG1 NANOGP8 SLC2A7 AKR1C1 TKT TMEM114 LARP6 THAP12 RCN2 KDM4B KDM5B ASB5 ERAL1 IFT80 IL18R1 NPAS2 PICALM RAB3GAP1 SLC25A42 GLP2R RPP38 HESX1 RHO FAM161B MEP1B CHRM5 ETFA CIP2A SLC43A2 ANKFY1 TULP3 KLHL22 ADA MARVELD3 SUCLG2 EMSY CCNE1 SLC5A6 ZCCHC2 FAM9A MYO9B SLC15A5 MED12L STYX SUMO1 NRP2 KLHL15 RAB30 PPM1G MRPS22 ZFP36L1 CPAMD8 HERC1 BLMH USE1 GABARAPL2 DNAH7 FAM171A1 TMEM14A GOLGA5 ABRA PPFIA4 MEIOC PIK3R2 OSTC ARHGAP27 PLCL1 DMAC2L GALNTL6 STMN4 VWDE NR0B2 LMO4 CYP19A1 KCNK5 DPYS TSHZ3 TUBA3E MAGI1 ARHGAP11A BCR EFR3B SNX20 MED9 MCPH1 TRHR GSTT4 SYTL5 SMYD4 SIPA1L2 TEX55 ITFG1 GJC1 NUDT14 MIS18BP1 TMED6 XNDC1N PGCKA1 EOGT KLHDC2 SLC2A14 TLR2 XPO1 SLC22A31 RAD18 GRXCR1 CRTC1 PDHB CD38 LRP12 POP4 TSC22D2 SNTB2 KRTCAP3 RBSN COPG1 TRAPPC6B FAM181B BST1 SERPINB3 ACTN1 CAPN5 TMEM98 DCAF17 STXBP6 GNPNAT1 BICD2 GPR149 PCDH8 MMP16 KDM3B ACMSD PEX11G PIKFYVE LRRN3 CEP15 STAT1 IGLL5 KCNIP4 LGMN XK PCF11 PHC1 ANXA10 EIPR1 CCN5 SMIM7 CMKLR2 DALRD3 CKAP4 TUBA3C OAZ1 FADD DHX36 GHRL TMEM245 DCAKD PXDN DPEP1 EREG CENPU TSSK6 DNAH12 SLC7A5 MAPK14 CNTN3 SPRTN IL2RG PIGL SNRNP48 INTS12 BANK1 SLC33A1 RLIM SFRP2 ASCL1 CEP70 LCORL RASGRP1 POLE2 COLEC11 IL1R2 N4BP1 AMY1C PUS10 MED10 NETO2 POMC SUGT1 AKR7A3 VRTN COBL MCM6 KIF26A THBS1 NCKAP1 COMMD2 ABCB11 TRAF6 TIMM22 ARHGEF5 HNRNPR MAPDA RPEL1 CEBPD SUPT6H CTPS1 TMEM68 EIF2A PDLIM5 RTRAF AP1M1 PIGH COL26A1 TTC7B PLRG1 FOXM1 LCT KBTBD8 NRTN DNAH8 NAV1 ZFPM2 RAB8A PLEKHM3 RAB36 FGB PLEKHA5 COG8 TPM4 INSIG2 KLHDC4 DTHD1 PTPRG ATRAID MAP3K19 DMD BPGM CALB1 XBP1 ALDOC TMEM40 PDLIM3 PITPNA AREL1 TXNDC9 LRP2 CCDC43 COL25A1 ACSBG2 RABGAP1L RBP1 GK3 ENTREP2 MRPL15 OSER1 SNRPD3 PHOSPHO2 KLHDC1 TARM1 CMTM6 TLCD1 GMPS ELF3 POU4F3 MPHOSPH10 SERPINF1 FGG TENT4A EGF MYO7A MYL3 PSME4 RWDD4 TERF2 DLG2 DPYSL5 PROCA1 RPE LMLN GULP1 PCYT1B TNFRSF10A NRDE2 SMIM20 TENT4B TCERG1 FN1 GRN NR2C2 FAM114A1 BCAT1 SLC9B1 DHRS2 DNAJC5G WDHD1 TMEM222 TMEM156 ABHD12B F2RL3 ADH6 GK2 EEF2 ATPSCKMT THEMIS2 IFTAP SELENOT ANGPT2 PEAK1 DAPP1 CCDC83 PTRHD1 API5 METTL22 NDUFC2 GPT2 RBMS3 NPAS3 SLC35E1 MSH6 TMX1 ARHGEF18 NUDT9 DLX1 CCDC66 DYNC1I2 GSTT2B CCND1 FSD1 LSM4 IMMP2L UBR7 NBEAL2 KLHL12 EHF ADI1 TNFRSF18 TASL LONRF2 NUMA1 TMEM179 CACNB2 INF2 H2AZ1 EXOC8 CAT EVA1A TENT5B OTOF AKT1 GPD1L MRPL19 HSFY1 HSCB AGA NWD2 B3GALNT1 CDC7 AKR1E2 MGAT5 SIVA1 PRDM8 SCTR MDGA2 MYF5 TLK1 PAK1 GORASP2 LEPROT PLEKHH1 RIN3 MAPK8IP3 DNAJA4 DDX49 R3HDML CELF5 ZC2HC1C FAM171B CHEK2 GCH1 ARRDC2 P2RX1 THSD7A TYR GXYLT2 RPL13 RPGR RNF152 PCMTD1 USO1 GMDS CAV3 PPP1R8 FBXO25 RTN4 AADAC ABHD6 NPB DUS3L BRINP2 ERG28 SYNPR CA12 TNN STOX2 MAP3K21 PRIMA1 CFAP20DC DDX18 ARL14 CNOT10 USP35 C8orf88 MFSD6 SLC30A9 CYBA NOP58 MISO1 ANO1 PTER DPYSL3 ASTN1 YWHAE NOB1 GSTO2 NT5DC3 PLCZ1 CRYBA4 ZFAND3 CCT5 MAP2 CMBL ITPRIPL1 CDKN1B REL KIAA0513 CERS1 CHDH TXNDC16 BOP1 NPBWR1 ABTB3 UBB EMC2 CPNE3 KXD1 G3BP2 IFT172 AMY2A ANKRD11 ZFHX3 CNEP1R1 MCUB RPRD1A

Column: 40104_2022_813_MOESM9_ESM.xlsx-Selective_sweeps_genes-Unnamed_21
Genes (2269): TMEM245 ETNPPL EFCAB6 ATXN3L PTPRG CDKN2AIP HDIP1 NELFE GSTT2B FGD5 DDHD1 KRTCAP3 GNPNAT1 AZI2 CIB3 PTHLH MPV17L2 DAPP1 EIF4ENIF1 RAB30 TASOR FASTKD2 C5orf22 BTBD7 NDUFA9 HHLA2 TLR2 IGF1 DPP10 RASSF9 IMMP2L NTF3 DDT POC1B SLC4A7 KLF7 EXOC2 SCX KLHL28 WDTC1 AGBL5 TRAPPC2L KLHL14 ARIH2 SAP30 TMED6 GABARAPL2 TERF2 C2orf76 SHANK2 EOGT SULF2 ANKEF1 KLHL41 PLXND1 ZNF622 ISCA2 C1QL2 IL12RB1 LGI2 PATZ1 GNAZ CCNYL1 YJU2 ARHGEF5 MGAT4C SNX25 TRPC7 SANBR TLN2 PTPN21 SERPINB10 KDM5B THBS4 ARX TTC28 TRNP1 ATPSCKMT POFUT2 XBP1 ITFG2 APOO DTNA FBXO11 CELF5 DPYSL5 TNFRSF10C NAT10 MYO1B BICD2 ZC3H11B DHRS13 CRY1 CCNT2 C18orf21 IRF2 MLLT1 GSTM5 RNF185 RTN4 KCTD16 RAPGEF4 PCDH17 MIF C1QBP CCT5 MAPK13 IQCJ-SCHIP1 ZNF821 USE1 GPATCH2L FLOT2 MDFIC2 PSTPIP1 CAPN5 P2RY1 RIMKLB FBXO25 EGFR DEPDC5 SHISAL1 TGFB3 PLA2G12A MAPK8IP3 MUC13 KCNK17 TSPAN9 TSC22D2 TENT5B ALKAL2 ACOT9 NABP1 GGT1 ASB5 TBC1D1 PHKB GALNTL6 HADHA DERL2 LRRC37A2 CSHL1 VSTM2B ITGA8 PKN2 NCK2 EMCN GK2 NARS2 CBLN1 DUSP19 SPTSSB GATA6 SHCBP1 GRM5 OTC DNAAF2 TRMT61B PHLPP2 API5 CLRN2 SNRNP48 RAB3GAP1 UBE2F SLC9B2 CASP6 DLG2 DAPK2 AKR1C8 FAM9C RBPJ RNF121 RBBP8 ABCB11 IFNG PYGM RNF152 SH3GLB1 GAREM2 TXNRD1 SUGT1 PDK1 KLHL8 ACSM1 ITGA6 LMO2 GCFC2 STK17B DCAKD GEMIN2 ITPK1 THOC1 TSNAX WNT9B FBXO31 CABLES1 TTC9 IL27RA VTN HACD2 GGT5 STIM2 CHRNA2 UQCRFS1 RAD51B FKBP8 SYBU CNTN3 ZNF770 ASIC2 OST4 PARD3B COG3 INO80D AHNAK2 AEBP2 CHRNB4 MTMR10 RNF13 HAT1 TNN ADAM23 RAB10 TRARG1 TNNI1 DYTN GH2 ZCCHC2 SPPL3 XPO1 GORASP2 GPR27 IFT122 PIM1 LMOD3 THAP12 SFI1 TSLIG3B SAMM50 CENPVL1 NLGN1 FOS TRIO MITF MAGI1 SEC24B PISD PLCH1 LIN52 GMPS CCKAR RWDD4 TMEM161A TDP1 GLP2R TAFA1 MPND AAMDC TPM1 GGPS1 SLCO1A2 NEIL3 APIP TUBA3D CDH6 MRPS14 SFN LYSET RUNDC3B TNFRSF10D PDE12 CCDC43 RPAP2 ANTXR2 CAVIN2 CIB2 USO1 COX16 IFT43 ACSF2 BLTP2 TGFBRAP1 SUSD2 TMEFF2 UCN MIB1 RPS29 PRKG2 GSTA4 GIT1 PLCZ1 HGH1 FGB EBAG9 STAT4 DBNDD1 PARP14 ATXN1L ZDBF2 GOSR1 RBSN SLIT2 LTBP2 ARL6IP5 SOCS4 FAM222B OSTC CUBN APBA2 BTBD8 DNAAF19 ARHGEF26 GDPD4 RPGR SHISA3 FGF5 HIC1 SCARA5 ZNF804A KXD1 DPEP1 ZFAND3 KLF17 CENPV ARRDC2 ZFPM1 DLX2 DGCR2 DHX15 RPL31 GSTA1 CRYBA1 ABCA13 FASTKD1 CTAGE15 TMED10 SEZ6 FOXM1 DOCK4 FAN1 PLEKHH1 COL5A2 SUMO1 MLH3 TMIGD1 SRD5A1 LRR1 FBXL7 LRRC51 SHQ1 WWC2 DNASE1L3 SNTG1 PACRGL WASHC4 PCDH7 CRK MYL1 PSMC1 STK32A MAP3K9 NCOA3 STMN4 C8orf88 TNFRSF11A MFSD6 ASB14 DENND6A TMEM231 NOBOX MRPL15 GNPTAB CFAP96 PKD2 BARHL2 MPHOSPH10 AIMP1 WFIKKN2 EPS8 CTU2 GAB2 FBXO8 PPDPFL IDS BTBD3 VCPKMT VWF L2HGDH KCNK1 ROPN1L CENPVL3 SPC25 TXNDC16 SNAP47 CMTM8 TSHZ3 POLE2 MRPS25 GADL1 NMS A2M KLF3 ACP1 SAMTOR A4GALT LRRC49 SCTR CHL1 OPN5 MANSC4 CAND2 OXR1 GLS ANO1 JDP2 FERMT2 HPS3 EFTUD2 CHPT1 M6PR ADCY3 MYO9B PHC1 UBE2G1 RGS20 TMEM186 MED6 IGSF11 ELF1 ERBB4 ALS2CL RFX2 SERPINB1 SRGAP3 RERGL KATNBL1 KIF18B ARF6 RETREG1 RASGEF1B MEIS2 KCNIP4 PCF11 MAP1LC3B2 LTBR TRAPPC8 NRDE2 NCKAP1 ADI1 KCNK5 ECRG4 DBI OLFM4 YLPM1 BORCS8-MEF2B PIK3IP1 BATF MAP3K21 LRFN5 MVD RHO CFAP90 HEXIM1 UPK1B SLC5A1 DTNB FAR2 FHOD3 HADH PLRG1 RYR3 RIN3 ADA TRIM2 PSMC6 EPS15L1 BASP1 SLC26A8 A2ML1 PROM1 POLA1 GPATCH8 SNTB2 EIF2B4 SEC13 PTPN13 FTSJ3 KCNK16 CCDC88C CMBL KIF6 SAT1 MAP10 ART1 BRPF3 FBLN5 TNFRSF21 AGPAT1 RPAIN LYG2 SLC41A2 RIMS2 CC2D2A FAM181B MCM3AP IDH1 HNRNPR GSC2 LRP2 ANKFY1 BBOF1 USP18 ACSS3 HMGB2 LUZP1 ARHGAP11A KCTD6 MSH6 OTOL1 ARHGEF9 ZC2HC1C SAMD4A PLEKHM1 METTL5 LGMN GSTA2 ENPP6 CALB1 CYP2U1 SRPK1 LMO3 HAND2 PHLPP1 SCUBE1 CENPVL2 DYNC1LI1 BST1 SLC35E1 OTOF PDHX MKKS CEP15 DIP2A TXNDC9 ARL4A UXS1 PIGL IL18RAP RRH FAM171A2 CRABP1 MIF4GD ATP2B1 TMEM33 DERL3 GPR68 YBEY FJX1 METTL22 MRPS22 GK EIF4E3 WDR19 MCM6 IL17C RELCH SLCO1B3-SLCO1B7 METAP1 KCNA5 GAR1 OTUD6B HADHB DCAF5 SULT4A1 KCNK12 KIAA0513 SSR3 ADAT1 ZFX TRAT1 TMEM182 FN1 SELENOK COL25A1 NUDCD1 ADCY2 CPS1 AKT1 SPIDR SP5 DRG1 TCF25 PPP1R8 PIKFYVE HDAC4 CACNA1S COMMD1 VPS4A GTF3C3 ERAL1 VPS9D1 GRXCR1 GH1 PSMA4 MYH7B PIAS4 FOXL2 TTC7B MMP11 DDX49 CCDC89 TENM3 IL36R UPP1 TRAPPC11 FRMD4B WWP1 INTS12 GGTLC2 PLCL1 RBM27 MYLK4 POP4 MAPRE2 SLC39A12 CACNB2 ANKRD42 LACTB LCORL TARM1 ME3 OSBPL11 FAM237A PPFIBP1 UTP4 DUSP6 BRINP2 UQCC6 TRIM54 IFTAP CDH18 GDF15 CYP19A1 MAF1 SLC5A6 AICDA CTAGE4 UMPS EVA1A HESX1 PITPNB GULP1 LEPROT GFM1 COLEC11 TRAF6 ACTR8 TTR HJURP UPF1 NRTN BCAT1 PSME4 GLT8D2 SSB KCTD21 UBE2D3 TACR3 PHOSPHO2 WNT9A RILP TSGA10 TMEM17 CCDC59 PPP1R21 MAPK14 CPSF2 CD2AP DAP ZNF536 SLC24A4 NCOR1 SPP1 PDF SP3 ITPRIPL1 TENT4A TGFBR3 SSH2 VRTN SLCO2B1 FADS6 EML6 OSCAR GALNT1 FHL2 ATP8A2 SNRPD3 PARPBP COP1 PGCKA1 TULP3 REV1 GLMN SELENOT TMEM266 GPALPP1 KLF13 IFT22 BBS5 MYBPC2 SLITRK2 WNT3 SGMS2 MTTP C12orf43 MROH1 UBA3 SEL1L3 SARM1 SLC25A26 ALCAM RARRES1 DNAH7 CD300C FBXL22 TMEM126B LSMEM1 GSTT4 PTK2B PICALM DUS3L DSG1 HSCB UNC119B TNFRSF10B TIMM22 CPD SLC15A5 TMCC1 DDTL RSPH14 KCNV1 ARHGEF18 LRRC4C ZNF414 B3GALNT1 PHOX2B GAREM1 CEP170B RPE EIF2S3B GPR176 ZFY RPP38 SNTG2 DLST TGFBR2 MCPH1 ABCB1 TTLL1 SPRTN KDM3B ENTREP2 DNAH12 CXCR4 TLCD1 TTC19 GCH1 MGST1 TDRD6 CPAMD8 KIF9 EIF2B2 LAMTOR3 ADAMTS10 ST18 DAAM2 SCN4A HSD11B1L PTH1R TMEM64 VPS4B WDR75 ACER1 SPATA4 GLP1R PRDX4 CEP70 LRP2BP EED HSD17B11 CCNL1 SRPRB IGSF10 COX4I1 EHF CLCNKA VPS35 FRMD6 TCERG1 PRRG1 TMEM168 CD27 YWHAH PTER ADPRM SIN3B CARHSP1 G6PC2 IDH3A FTCD VHL GTSF1 PRPF39 PHF14 TAPT1 THSD7A ACSM2A NUAK1 DHRS9 ACADS SULT1A1 LIMCH1 BMP2K USP7 PAMR1 SERPINB8 PIP4P2 PGM2 TMEM40 CRKL TMEM114 HS2ST1 FAM161B ELL BLMH LSS DSC2 SNAI1 RELL1 DBF4B DCP1A TAT PIGN GTF2B NEK9 ITGA2B BMPR1B CALR3 NMRK2 GIMD1 CHTF8 CALD1 SPNS3 PRIMA1 ATP8A1 CDCA7 HNF1A NTPCR SMIM20 ATP2A3 SPATA7 PPP3CA CLCNKB ZC3H18 CAT TBC1D8 COL6A1 ORC6 CD163L1 IRAK2 FMN1 AFF1 PRMT8 MLEC LRP12 TNFRSF18 ZFPM2 CDK10 FBXO22 POLDIP2 CCDC83 RAD18 KIF1B ZC3H11D ACBD7 IL1RAPL1 ATRAID GJD2 TDG PABPN1L SLC2A7 PCYT1B IPO9 SOCS3 SPRED1 SLC26A6 PCNT HGF ESYT3 PPFIA2 TCP11L2 TMEM37 RNASEH1 ZDHHC18 PPFIA1 ARHGEF3 CMTM6 HTR5A CDH1 SAV1 CHIC1 CYLD SERPINB11 NEK10 JPH2 UNC5C GINS2 SYTL5 SLC39A9 CAPRIN1 TRIP11 SNX4 TMEM126A CLRN1 TBCK TMTC3 B4GALT6 MND1 SYCP3 SNTN ICA1 SPDYA LAP3 ACMSD UNC79 KCNAB1 NPB CAV3 TMF1 OTUD7A TMEM220 ESCO2 MYF6 SLC39A10 TMEM131L CCND1 IRF8 BTBD9 SERPINF1 MED28 RPS6KL1 VPS13C ELF5 XK AREL1 TMEM18 ST8SIA6 SLC25A20 RAB8B CCDC90B EHBP1 ESCO1 FAM3D CP MTRF1 CD44 SCG5 RPL13 DRC1 SMPDL3B CHDH NKD1 PCDH8 PAPPA2 PTGDR CEP290 ZNF513 THUMPD3 ANKH GUCD1 CSH2 NLRC4 FKBP5 FAM171A1 ZNF277 CDKN3 ANKRD11 RSF1 OSGIN2 GBA3 SEMA5A SPAG5 LRRC8B PRPF8 GK3 CISD2 UNC80 ALDOC KCNK15 VWC2L ARHGAP11A-SCG5 TM4SF18 PAPSS1 PMCH CNEP1R1 IL5RA OSER1 PIK3C2G SMC4 EGF MN1 CENPU CDC23 ZNF326 LMO4 BORCS8 IP6K2 ERG28 PROCA1 MGAT2 EPHX4 LIN7A LARP6 METTL25 CXXC4 CD9 MYO1F CMKLR2 ARHGEF38 SLC9B1 ABTB3 MITD1 OAZ1 WDHD1 ADH5 DHX33 PDLIM5 PTRHD1 CFI RABEP1 SF3B1 IL2RG TMEM9 DHX38 KCTD2 UVRAG R3HDML KITLG EMILIN1 ZCCHC14 GSE1 TM4SF1 HAUS8 BCL11A ING2 CD38 EFCAB5 DYNC1I2 NSUN2 UFSP2 MICAL3 ABHD12B CDH9 MRC1 SCRG1 NOX4 ANAPC4 CERS6 TBL1XR1 SRSF5 CDH10 TKT CPEB2 CHST10 SYTL2 GPD1L TENM4 ATIC TRIM9 AKR1C2 CLCA1 EOLA1 CIP2A ABCD4 PTPRO AMY1B FAM9B IQCJ KLHL23 NSF FOXN2 ALDH6A1 PKP1 ANKRD33B CDH20 CTNND2 CSH1 GTF3C2 PLEKHA5 DARS1 IFT172 STEAP3 SLC25A42 AQR YWHAE TENT4B ANKRD44 ZZEF1 PDLIM3 ACSBG1 NEXMIF CTAGE8 NAALAD2 MCM4 CDC7 ASXL3 ZNF410 KLHDC4 APPL1 MED15 DSG2 TUBA3C SERPINF2 CTPS1 FHIT GMDS EXOC8 LSM4 RIPK2 NDUFS1 APRT SOS2 KANSL1L PCNX1 RUNX1T1 SDF2 MTRR TAS2R4 MAP3K14 ZNRF3 SLC6A15 USP3 PRR14L SLC25A4 SUCNR1 SELENOI ACBD4 NEK8 KDM1A CGRRF1 KLHL15 TAOK1 ZC3H11A GPM6A LMCD1 SPCS3 GAD1 NCOA1 DRC4 TMC6 TFPI IL17RD HNF4G CENPE TMEM263 AHSG ATCAY ACTC1 GPR149 TRPM1 HNF4A MAP2K4 ENPP4 PPA2 PCMTD1 CABIN1 SPECC1 SH3RF2 ATXN3 FBXO3 LRRC37A3 CDKN1B CACNA2D1 CHEK2 RCN2 CCDC25 CCDC93 CHERP SYNJ2BP ITFG1 IBSP RSPO2 BMPR2 FRZB MAP3K19 SLC8A3 NUMA1 LRTOMT SRP14 NRG4 EN1 MANBA DNAJC5G WRNIP1 SLCO1B1 NXPH1 TEAD4 INSIG2 ANGPT1 SPECC1L TBC1D22B MIA2 TMEM47 SERPINB3 BPGM TLCD2 DNMT3A TLR6 PITPNA GUCA1C TK1 CHRM5 MFAP5 TPM4 SMARCD2 UBA52 CREG2 THEMIS2 DDX60 RPP14 ZBTB7A HYKK NFKB1 SLC7A13 TMEM179 CACNA1D CROT PARP9 ADARB1 VHLL AMY2A SMG6 CMTM7 SMARCB1 RECQL4 CCDC149 ADORA2A VSTM2A STX12 PSMD7 THSD4 ZAP70 NUP35 CNOT11 CHST11 CHGA CCDC14 KIF26A ERO1A TRPV2 NRXN2 AKR1B10 SLC16A2 LDLRAD3 BANP GPR137C CACNA2D3 COPG1 LTO1 MBD4 TSPAN5 TCAIM PTPRS PHLDA3 SLC13A3 PDE3A THRSP TANGO6 RPS27L VSX2 SHOX2 MYO3B SRPX AMY1C CDK5R1 COPB2 GNG2 PTX3 FOXJ2 TMEM185A MEIOC FOXN1 SUCLG2 BCL2 BOP1 MYOCD FBXO33 NR0B2 DNAJC8 TMEM68 UNC119 ARFGAP3 TPO KLHDC1 MTERF2 LGR6 KLHL42 SYT2 WDR81 GRN QARS1 CD79B VMA12 MREG SOD3 TMEM222 ADAMTS9 KDF1 NUFIP2 RAB3A AKR1C3 RSU1 SNX20 SMOC1 MED9 LRRC37A XKR4 MYO1D ZFP36L1 ACSBG2 MYH2 NAALADL2 CALM1 EPHX2 THOC7 ABRA PFN2 ZFHX3 DNAJA4 RAB8A SPAG9 SLC30A9 DCSTAMP GJC1 AADAC EPPK1 RIC8B HIBCH FKBP4 INF2 BRDT INO80C NOP58 GPR37L1 IKZF2 ANXA10 AKR1E2 TJP1 EML5 FANCM SSTR1 ANGPT2 CRYBA4 AGA ICE2 MICOS13 PSMD11 DAD1 DHX36 CSRP1 NRP2 COA6 PEX11G ENTPD5 MSTN ITGB5 LHFPL5 IFNL1 SPATA16 SMIM7 NAV1 ARL14 TNR GPR171 MCUB FOXF2 TOMT PEX13 CRYBB1 SPG7 CYBB UBB ADGRA3 LRRC8C KDSR RNF149 S100B HSPE1 CDIN1 CCN5 SLC30A3 BMP3 FANCA H2AZ1 COBL ABCB4 EDAR STAB2 FAM184B DNAH5 TNFRSF14 TDRP DDX18 DPH1 PRICKLE2 TMEM163 RNF138 KLHL22 CERS1 TRHR PLCD3 GSTA3 RFC1 MAP4K5 SLX9 MTHFD2L SKIC8 PTPN7 RBP2 VIM NMT1 PGPEP1 PHF12 FGF3 JUND NAB1 RASGRP1 CALCRL ANKRD13B WNT3A SUGP2 RABGAP1L FAM32A G3BP2 PLD4 ARL8A IL12A ELOVL6 SLCO1B3 SOX17 IL3RA RNASEH2B RAG1 PAH FAM9A PPP2R2B PUS10 PZP GSTCD CABP1 PLEKHF1 RHOU HSPE1-MOB4 TERF2IP PPP1R12B MID1IP1 EYA3 WWTR1 RPA2 NMNAT3 TMEM156 EMSY URI1 NSRP1 PCNX2 PARP11 STT3B TMEM38A MCEE NT5DC3 SYNJ2BP-COX16 LMLN FGF19 NPAS3 TCEA1 SAYSD1 SELENOF PLEKHD1 ADGRB3 DPYS SND1 OTULINL DALRD3 TMEM183A DNAH8 CNIH1 TRIM35 MRPS35 GOLGA5 C7orf57 ITGB2 ZC3H15 SNX17 DEF8 ACSL1 ARMC6 COQ10B MC4R ADCY7 MUC16 HEATR3 UPB1 CD47 AKR7A3 TSLIG2 EYA2 ASTN1 EPGN FOXN3 SIAH1 RORA ANK3 NOL4 RLIG1 SERPINB4 HSFY2 PCARE DNAJC27 KIF12 TF VEGFC CRTC1 EEF1B2 TAFA4 NOB1 RPRD1A PPFIA4 ERC2 TUBB3 FGG SLC40A1 LAMTOR1 PSMC5 EMC7 AKR1C4 SLC25A12 ARF4 CDKL1 P2RY13 MARVELD3 PCDH9 LIPT1 PEAK1 MAN1A2 IGLL1 SPAG16 LYPLA1 AREG CHCHD10 PRCP SLC35F3 P2RX1 FCF1 DDX51 LOC102724197 ADCY5 PSMD6 ARID4B SCO1 SLC26A7 ZNF276 SLC9A2 PTCHD4 RAB36 SLC2A10 PYROXD1 HACD1 MOB4 TOGARAM1 DRAM1 TSPAN3 PPP4R3A PTPRQ ANXA2 ARHGAP31 KARS1 RSPH6A EMC2 MYT1L SKIC2 TRDMT1 LONRF2 SULT1A3 TSPO SCAPER ZCCHC4 PODXL2 S1PR1 SUPT6H GTF2A2 PRIMPOL NCKIPSD PPM1L FEZF2 APPL2 SPOCK3 BARD1 SUSD6 IGLL5 SLX4IP HSF1 SLC33A1 LCT UBR3 NCAPG EEF2 NIN RFX8 PDZRN3 NPC2 POU4F3 RAB28 PTGER2 KBTBD8 TRAPPC12 MED26 ATL1 MC1R OSGEPL1 MYLK MRPS9 IMPDH2 DNAJC6 EFCAB11 EIF3E FZD7 HOMER3 VPREB3 BBX TARBP1 NANOGP8 DTHD1 HCFC2 TMEM98 MED12L DSC3 UBE2V2 CFAP20DC KLHL12 KMO SLCO1C1 HSPH1 METTL8 PREX1 ARAP2 UQCRC1 ABHD3 RAG2 ACSM6 NMT2 ELF3 SERP1 CA5B TASL CYB5R3 CITED4 SHANK1 FSIP1 PI4K2B GRXCR2 MROH8 MYO7A USP34 INSR FAM114A1 MIS18BP1 MINDY3 ITGAV RBM34 RPL34 TSPAN19 ARHGAP27 GMFB GREB1L KDM4B RNF166 WWP2 METAP1D GLRA3 TTLL12 COG8 TMTC2 DSC1 FAM187A IREB2 CPO RNPC3 OXTR TNFRSF10A CCDC91 COMMD2 WASHC3 INTS4 TTPAL CCDC66 FGF4 SLC46A1 TLK1 ACADL OSBPL10 MEPE CA12 UBE2QL1 NFAT5 C1QTNF7 OLAH TBC1D2B IFI30 PRSS23 SORBS2 NDUFC2-KCTD14 EIF5B ZNF148 NUDT14 GALNT7 SOX5 TMEM229B SLC19A1 CTAGE1 ABHD6 ORMDL1 PBK TUBA3E SLC13A2 HSPD1 SLC22A31 RBP1 IFNL3 ZNF469 ANKRD66 PPP1R1C MAPRE3 MCAT CBLB GDAP1L1 MEF2B NUFIP1 CNMD SLC7A5 DPH6 MARCO PAPOLG LIMK2 CHMP1A DECR1 FMNL1 CPNE7 ACSM2B TMEM214 ABTB2 CREB1 DGLUCY MYO18A HIKESHI SBK2 NWD2 ADAM11 LRTM1 NPAS2 MYL3 SCMH1 EOMES C21orf58 HERC1 NUP37 AFMID CFAP97 FGFBP2 EOLA2 C19orf44 NTS NUDC CTAGE6 RAP2B VPS29 ASXL2 MAP4K4 CLPS STXBP6 FAM110C SAFB PIGS MAP2 CCNE1 CACYBP C1QL3 NECAP1 DIAPH3 ENPEP SIPA1L2 GSG1L2 TOMM20 FMR1NB FBXL5 KLHL26 TRAPPC6B LDB2 HPGD PDHB F2RL3 PLA2G7 FSD1 RABIF JAG2 PXK LINGO3 EFR3B HSP90B1 B3GALNT2 EIF2A CBFA2T3 DHRS7C ANO2 FMR1 ISYNA1 POMC CORO6 GOSR2 ERV3-1 IL33R REL NDUFA10 CEBPD TRIM71 RHNO1 COL6A2 WDR43 KLHDC2 FLVCR2 CCND2 GREM1 GXYLT2 CTSC NAA16 KIF3C RLIM GAS7 RYBP MEP1B LGALS3BP ARHGAP11B EPCAM RAB38 PLEKHM3 ABAT SPTBN1 GHRL BRD7 SLC6A4 QRICH1 CKAP4 RMDN1 ENY2 FERRY3 ISL2 HSFY1 IL18R1 WNT11 ZSWIM7 H1-8 ZDHHC7 JMJD4 PARVB PEX26 RFX4 GRB10 BCR DPYSL3 CHORDC1 NECTIN3 PRDM8 XNDC1N FZD4 TBCE COMMD9 KPNA4 FOLH1 CCDC117 PDK3 POU3F3 AFF3 RNPEP DYNLT3 DMP1 AGPAT5 IFNL2 CSMD3 PMM2 GSTA5 ALDH1L2 BNIP2 TUBA8 EXD2 RPA1 MSH2 GALNT16 ABCA12 KIF21B N4BP1 ANAPC15 LRIG1 SERINC3 SIVA1 PPM1G SCIN NDUFC2 POLR3B CAMKK1 HAS3 STRAP ZMPSTE24 PIPOX GPT2 ACOX2 AFF2 IFT57 RECQL B3GNT2 USP35 AMY2B NUDT9 SLC1A2 CLIC5 TOGARAM2 BOD1L1 HECW2 RAP1GDS1 KALRN FOXP1 NID2 SLMAP LEF1 MBNL1 PRR5L CAPZA3 C1QL1 STYX TM4SF4 RERG NPNT NR2C2 MME NMD3 TMEM59L CNTN6 CHRNA3 GSTO2 GFRA3 ADCK5 SHARPIN RB1CC1 TRMT10A DTX3L PARVG COQ6 DMAC2L RPEL1 MAPDA ADH6 CACNA1G TRH FGF23 JAG1 SYNPR MAPK10 PAK1 MAP1LC3B METTL21A LSAMP TSKU AKR1B15 AP1M1 RCAN2 MDGA2 GPR87 SSBP4 GFAP CLNS1A GCGR CRBN OTULIN RTRAF RDM1 CASP3 LRRC37B ACYP2 NEMP2 RLF CHRNA5 SEPSECS ZRANB3 PACSIN2 EIF2AK4 CTAGE9 ZMYND8 IAPP ASNSD1 COL26A1 RFTN2 FLNB TMEM135 SH3YL1 STAM THBS1 ESS2 BEND4 RAB34 CD59 TRNT1 ALG8 CPNE3 GGTLC3 NBN CILK1 CEP44 GYG1 SULT1A2 ATP6V1H GPATCH3 ETFA DCAF17 SRR AQP11 VDAC3 HELT IMP3 NFYB FAM117B STOX2 MGAT5 JAKMIP2 CTTN TTC8 BDH2 PRKAR2A LYG1 SLC12A8 CYBA SEC23A HTD2 DNAJA2 LRRC8D ATXN7 DISC1 NR0B1 ABR TSSK6 NBEAL1 FZD2 SPIRE2 KYAT3 LANCL3 MLPH TBC1D19 IFT80 TMX1 ERH ADORA2B TIPARP ANXA4 FAM107A NDUFB1 ASCL1 ARG2 PRKDC SERPINB5 EMC8 RSRC1 GSTM2 SPTLC3 PDCL3 EIF2S3 LONP2 SIRT7 SULT1A4 KREMEN1 OPRK1 KLHL5 SIPA1L1 CDH15 VWDE TP53RK EIPR1 TEX55 RPS7 TSPAN7 COPE LRRN3 TRAF4 NIP7 KCNK13 TRIM59 MISO1 TOPAZ1 MED10 NUP88 SFRP2 STAT1 LZTR1 C1orf146 NTNG1 ALK PGF SLC39A8 AP1G1 PNN SLC9A1 NRBP1 TET2 COXFA4 IST1 PIGH PXDN XKR8 FKBP3 CYBRD1 ADGRF5 LEPR FAIM SLC2A3 MOG P4HTM SLC2A11 QDPR VRK1 GCNT3 CDT1 FADD ZNF644 MPV17 MYF5 MRPL19 NANOG MAST3 WBP4 UBE2Q2 DROSHA EIF4E SPARCL1 HEG1 AVEN KHK WDR6 ZC3H14 HFM1 DMD TULP1 R3HDM1 MARCHF11 AMY1A CARF IL1R2 CNGB3 PROX2 JPH3 PMS1 RPS6KA5 DHRS2 SIAH2 GLO1 GGTLC1 NECAB1 PROK2 DCTD PPP4R2 CDCA4 NPBWR1 CLIP4 GALNS EREG SNAP25 EVC2 GSTT2 FGF6 LARS1 AKR1C1 CFAP221 EGLN1 DLX1 ACTB FITM2 CDX4 SCHIP1 TYR ZNF423 FBXO9 ADSS1 WDR17 LXN ALX1 RBMS3 CIDEC BMP4 CNTN4 AKAP6 RGCC PPIG BANK1 UBR7 TMEM14A IGFN1 KCNK3 MDH1B SYNDIG1L A1BG SMYD4 PPARGC1A GOLT1B DERA FAM171B TM2D3 MARCHF6 NBEAL2 TMEM106B DNAJB14 SETD2 MMP16 ACER3 P2RY14 VEPH1 PIK3R2 CYB5B KCTD14 ACTN1 NETO2 TC2N CLBA1 TTC17 CYP39A1 C19orf12 WDR12 PGAP1 MFSD1 FASTKD3 PNPLA3 MYO1C TNNT2 INPP5K SLC43A2 HPGDS CENPO SMAD5 SLC67A2 SLC2A14 CRLF1 NEMF CNOT10 CYB5D2 LRIT3 PTAFR TAB3 TARS3 MYLK3 PAQR3 RIMS4 LANCL1 IRF2BP2 SMPD4
